Paper: PMC13360169
Gene lists read by software from the paper's tables and supplementary files (Rummagene). Names were converted to human gene symbols, whatever the organism studied; row order is not kept.

Column: ADVS-9999-e76383-s010.xlsx-markers_副本-Unnamed_1; ADVS-13-e76383-s002.xlsx-markers_副本-Unnamed_1
Genes (14): MMP9, S100A9, MRC1, LYN, C1QA, CCR2, ITGAX, CTSK, FCGR3A, S100A8, CD14, ACP5, CD68, CSF1R

Column: ADVS-9999-e76383-s006.xlsx-Sheet1-Table_S7_Matrix-degradation-associated_genes; ADVS-13-e76383-s010.xlsx-Sheet1-Table_S7_Matrix-degradation-associated_genes
Genes (16): CALCR, NFKB1, FN1, MMP9, CA2, CTSK, ATP6V0D2, ITGB3, SPP1, OCSTAMP, DCSTAMP, ACP5, ITGB5, TNFRSF11A, MMP14, VIM

Column: ADVS-9999-e76383-s003.xlsx-Sheet_1-Table_S10_Correlation_summary_between_FGA_and_other_proteins; ADVS-13-e76383-s004.xlsx-Sheet_1-Table_S10_Correlation_summary_between_FGA_and_other_proteins
Genes (26): MMP13, ITGB7, MMP7, ANXA5, ITGAV, COMP, ITGB6, ITGB2, ITGA5, MMP8, MMP15, ITGAM, ITGB5, MMP9, MMP12, TNF, MMP3, ITGAL, ITGA11, ITGA2, ITGAX, MMP10, ITGB1, ITGA6, IL1B, MMP1
